Paper: PMC6739105 (part 16 of 20)
Gene lists read by software from the paper's tables and supplementary files (Rummagene). Names were converted to human gene symbols, whatever the organism studied; row order is not kept.

Column: aau4139_Table_S1.xlsx-Sheet1-Unnamed_12
Caption: Table S1
Genes (999): ABCG2, ABHD17B, ABL2, ABLIM1, ACACB, ACIN1, ACO2, ACSL5, ACTL6A, ACTN1, ACTR1A, ACTR6, ACVR1, ADAP1, ADCYAP1, ADD2, ADGRL2, ADM, ADNP, ADNP2, AGAP2, AGFG1, AHSA1, AK5, AKAP9, ALKBH4, ALKBH5, ALMS1, AMOT, AMPD2, ANKHD1, ANKMY2, ANKRD13B, ANKRD13C, ANKRD28, ANKRD37, ANKRD6, AP1G1, AP1S1, AP3D1, AP3M2, AP3S2, APC2, APLP2, APOC1, APPBP2, ARCN1, ARFGAP1, ARGLU1, ARHGAP21, ARHGAP29, ARHGEF10, ARHGEF18, ARHGEF26, ARHGEF3, ARHGEF7, ARHGEF9, ARID1B, ARL8B, ARPC2, ARPC5L, ARPP19, ARRDC2, ARSF, ASIC2, ATE1, ATF4, ATF6, ATG16L1, ATN1, ATP11B, ATP1A3, ATP1B2, ATP2A2, ATP2B2, ATP5F1A, ATRAID, ATRNL1, ATRX, ATXN3, ATXN7L3, AXIN1, B3GAT1, BACH2, BANF1, BBX, BCCIP, BCL2L2, BCL6, BCL9, BECN1, BHLHE40, BIRC2, BMPR1A, BNIP3L, BRINP1, BTAF1, BTBD10, BTG2, BZW1, C18orf32, C1QL3, C1orf198, C5orf15, CA11, CADM4, CAMK1, CAMSAP1, CARHSP1, CARM1, CASD1, CAVIN2, CBL, CBLL1, CBX5, CCDC47, CCDC6, CCDC9, CCNT1, CCNY, CCT3, CCT5, CD34, CD99L2, CDC37L1, CDC42EP3, CDC5L, CDC6, CDIPT, CDK13, CDK5RAP3, CDKN1B, CDR2L, CDS2, CDYL, CELF2, CELF4, CEP350, CERT1, CFAP20, CFAP47, CGGBP1, CHD4, CHD8, CHML, CHMP1A, CHMP2A, CHRNA2, CIART, CIRBP, CISD1, CLASP1, CLASRP, CLDND1, CLIP3, CLN5, CLPTM1, CLSPN, CLTC, CLYBL, CMTM4, CMTR2, CNBP, CNOT1, CNR1, CNTN6, COBL, COG3, COMMD8, COMMD9, COPZ1, COX6A1, COX7A2L, CPEB2, CPEB4, CPNE3, CPSF6, CREBRF, CREBZF, CRELD1, CRKL, CRNKL1, CRTC3, CRYAB, CSNK1A1, CSNK2A1, CSNK2A2, CSPG5, CSPP1, CSRNP1, CST3, CSTF1, CTCF, CTDSPL2, CTR9, CTTNBP2NL, CUL1, CUX2, CX3CR1, CXCL8, CXXC5, CYLD, CYTH1, CYTH4, DBNDD2, DBP, DCAF7, DCTN6, DCUN1D2, DCUN1D4, DCX, DDB1, DDX1, DDX17, DDX25, DDX6, DDX60L, DENND2A, DESI1, DHX29, DHX8, DHX9, DICER1, DIP2C, DIS3, DNAH1, DNAJB6, DNAJC10, DNAJC5, DNM1L, DOCK10, DOCK9, DOP1A, DPP10, DPP8, DPYSL2, DTX3L, DUSP26, DUSP9, DVL1, DYRK2, EAPP, ECHDC2, EDEM3, EDF1, EEA1, EEF1D, EEF2K, EFHC1, EFR3B, EFTUD2, EGR2, EGR4, EID1, EIF1B, EIF2AK2, EIF2B1, EIF3B, EIF3E, ELAVL2, ELF2, ELK1, ELMO2, ELMOD1, EMC2, EMD, ENOX1, EPB41, EPB41L2, EPC1, EPHA2, EPS15, EPS15L1, ERBB2, ERGIC2, ERLEC1, ERP29, ERRFI1, ERVK3-1, ETFB, ETV5, EXTL1, EZH1, FADS2, FAF2, FAM162A, FAM168A, FAM171A1, FAM76B, FAP, FASTKD3, FBXO3, FBXO30, FBXW11, FBXW4, FEM1C, FERMT2, FERRY3, FGF1, FGF14, FGF2, FKBP14, FKBP5, FKBP8, FLOT1, FMN2, FNBP4, FNDC3A, FOSB, FOXN3, FOXO3, FOXO4, FRMPD3, FUNDC2, FUS, GAD2, GADD45B, GADD45G, GATAD1, GCH1, GCN1, GDPD1, GEMIN5, GGA3, GIMAP2, GOLGA4, GON4L, GOSR1, GOT1, GPALPP1, GPAM, GPATCH2, GPATCH2L, GPR180, GPR75, GPRIN1, GRIK5, GRPEL2, GSPT1, GSTP1, GTF2H1, GTF3C4, GTPBP1, GTPBP4, H1-2, H1-4, H2AZ1, HARS1, HAUS2, HDAC4, HDGF, HEATR1, HEATR5A, HECTD1, HERC1, HES6, HIF1A, HIF3A, HINT1, HINT2, HIP1, HIPK3, HIRA, HIVEP3, HMGN3, HNRNPA2B1, HNRNPC, HNRNPD, HNRNPH2, HNRNPM, HNRNPR, HOOK3, HP1BP3, HPCAL1, HR, HS6ST1, HSD11B1, HSDL1, HSP90AB1, HSPA8, HTR7, HUWE1, ICE1, ICMT, ID2, ID3, IER3, IFI6, IFIT2, IFT52, IKZF5, IL17RA, IL33, ILKAP, ING3, INPP5A, INPP5D, IP6K2, IPCEF1, IQSEC3, IRAG2, IRF8, ISLR2, IVNS1ABP, JADE1, JADE2, JMJD6, JPH4, JTB, KAT2A, KAT6A, KBTBD8, KCNA1, KCND3, KCNH4, KCNIP2, KCNN2, KDELR1, KDM5B, KEAP1, KHDC4, KIAA0586, KIAA1217, KIAA2013, KIF1C, KIF22, KIF2A, KIF5A, KLF13, KLF16, KLF9, KLHDC3, KLHL12, KLHL2, KMT2D, KMT5B, KTN1, LAMB1, LAPTM4B, LDHB, LEO1, LHFPL2, LIMS1, LIN7A, LMO4, LRIF1, LRP4, LRP8, LRRC3B, LRRC45, LSM1, LTAP1, MAD2L2, MAG, MAGED1, MAOA, MAP3K13, MAP3K4, MAP3K8, MAPK3, MAPRE2, MARCHF2, MAS1, MAZ, MCM2, MDC1, MED13, MED18, MED29, MEGF11, MICU2, MID1, MKRN1, MLH3, MMD2, MPDU1, MPHOSPH9, MRM2, MRPL49, MRPS34, MRTFB, MSH6, MTCH1, MTHFD1, MTMR3, MTNAP1, MTRFR, MTUS2, MXD1, MYCT1, MYO15A, N4BP3, NAA15, NAA25, NAA35, NAB1, NAGLU, NAPG, NCBP1, NCK2, NCOA3, NCOR1, NCS1, NDFIP2, NDUFA3, NDUFA8, NDUFS8, NEFH, NEK4, NEK7, NELFCD, NENF, NEO1, NETO2, NEURL1, NFE2L1, NFIB, NFKBIZ, NGDN, NHSL1, NIPAL2, NIPBL, NKAP, NME5, NME6, NOL4, NOMO1, NOP58, NOS1, NPTX2, NPY1R, NR3C1, NRP2, NSD2, NT5C2, NT5DC3, NTRK2, NUFIP2, NUMBL, NUP43, NUP50, NUP93, NUP98, OAZ2, OBSL1, ODC1, OGFOD1, OLFM3, OSBPL1A, OSBPL6, PABPC4, PAFAH1B3, PAK5, PALB2, PALLD, PALM, PALS2, PAPLN, PARD6A, PARP14, PCNX2, PCSK1N, PDCD5, PDCD7, PDCL, PDE5A, PDYN, PDZD2, PEBP1, PEX5L, PFDN2, PFDN4, PFDN5, PGBD2, PGGT1B, PHACTR2, PHACTR3, PHAF1, PHF10, PHF3, PHIP, PHLPP1, PIBF1, PICK1, PIKFYVE, PIP5K1C, PITHD1, PITPNM3, PLAAT4, PLCB4, PLD1, PLPPR2, PLS3, PLTP, PLXNA1, PNCK, PNISR, POLB, POLD3, POLR1F, POLR2E, POLR2H, POU2F1, PPARGC1A, PPDPF, PPEF1, PPM1A, PPM1F, PPP1R12A, PPP1R12B, PPP1R13B, PPP1R15B, PPP1R16B, PPP1R3D, PPP1R8, PPP1R9B, PPP2CB, PPP2R2A, PPP3CB, PQBP1, PRDX1, PRDX6, PRKAA1, PRKAB2, PRKAG2, PROSER1, PROX1, PRPF19, PRPF6, PSD, PSENEN, PSMA2, PSMA6, PSMC1, PSMC5, PSMC6, PSMD3, PSMD7, PSMD8, PTGDS, PTK2, PTK2B, PTOV1, PTPN11, PTPN23, PTPN3, PTPN4, PTPRA, PTPRS, PUM2, PUM3, PWWP3B, QSER1, RAB11B, RAB39A, RAB5IF, RAB9A, RAD23B, RAF1, RAI1, RALGAPA2, RANGAP1, RAPGEF2, RASSF8, RBM24, RBM25, RBM27, RBM3, RBM48, RDH11, REV1, RFX4, RGCC, RGS5, RHPN2, RIC1, RIF1, RIMS3, RLF, RNF11, RNF157, RNF19B, RPA1, RPH3A, RPL19, RPL24, RPLP1, RPN2, RPP25, RPS15, RRAGA, RRM2B, RTL6, RUNDC3A, RUNX1T1, RWDD1, RYR3, S100PBP, SACS, SARS1, SASH1, SAT1, SBDS, SCN1A, SCRIB, SDC4, SEC14L5, SEL1L, SELENOK, SELENOW, SEMA6A, SENP1, SEPSECS, SEPTIN7, SEPTIN9, SERBP1, SERINC1, SERTAD4, SESN1, SESN2, SETX, SF3A1, SF3B2, SFPQ, SFXN3, SGCB, SGSM3, SGTA, SHANK3, SIN3B, SIRT1, SIRT2, SLC11A2, SLC15A2, SLC16A10, SLC16A3, SLC19A2, SLC1A2, SLC22A3, SLC24A1, SLC25A11, SLC25A12, SLC25A40, SLC30A1, SLC30A3, SLC30A4, SLC60A1, SLC6A6, SLC8A2, SLC9A1, SLC9A2, SLCO1A2, SLCO2B1, SLITRK3, SMAD5, SMARCA2, SMARCA4, SMARCC2, SMURF2, SMYD1, SNAI3, SNCB, SNRPD3, SNW1, SNX10, SNX4, SORBS1, SOS2, SOX2, SOX5, SOX9, SP4, SPAG5, SPCS2, SPDYE1, SPOPL, SPTAN1, SPTLC2, SRCAP, SREBF2, SRF, SRGN, SRSF5, ST13, ST8SIA5, STAT1, STK3, STK4, STMN2, STOML1, STX2, STYX, SULF1, SUPT16H, SUPT6H, SYK, SYNCRIP, SYNGR1, SYNJ2, SYT17, SZT2, TADA1, TAF2, TAF5L, TAFAZZIN, TAOK1, TARBP1, TASOR2, TBC1D17, TBR1, TBX18, TENT4A, TESC, TESPA1, TET3, TFCP2L1, THAP12, THBS1, THRA, TIA1, TIMM44, TINAGL1, TINF2, TJP1, TJP2, TM9SF4, TMCC1, TMCC2, TMED2, TMEM109, TMEM170A, TMEM245, TMEM41B, TMEM87A, TMPO, TNFRSF10D, TNFSF18, TNK2, TNPO3, TNRC6B, TPP1, TPR, TPT1, TRA2A, TRAF3IP2, TRAF6, TRHDE, TRIB2, TRIM2, TRIM24, TRMO, TRPC4AP, TSC22D1, TSC22D3, TTBK1, TTC33, TTYH3, TUBD1, TUT7, TXNDC12, TYRO3, UBA2, UBA5, UBE2H, UBE2W, UBE2Z, UBFD1, UBL4A, UBP1, UBQLN4, URB2, UROD, USF1, USP1, USP11, USP14, USP22, USP33, USP34, USP4, UTP20, UTY, VAPA, VASH1, VIP, VPS29, VRK1, VSTM2L, VTI1B, VWF, WAC, WASF2, WBP4, WDR3, WDR43, WDR45B, WDR74, WIPI2, WSB1, XAB2, XRCC4, XYLT1, YAP1, YTHDF2, YWHAE, YY1, ZBTB17, ZBTB2, ZBTB34, ZBTB38, ZBTB46, ZBTB47, ZBTB5, ZC3H12B, ZC3H14, ZC3H7A, ZCCHC14, ZCRB1, ZDHHC9, ZEB2, ZFAND5, ZFC3H1, ZFHX4, ZFP30, ZFP36, ZFP36L1, ZFR, ZFYVE21, ZKSCAN7, ZMAT1, ZMAT4, ZMPSTE24, ZNF121, ZNF14, ZNF146, ZNF148, ZNF160, ZNF180, ZNF211, ZNF225, ZNF226, ZNF235, ZNF24, ZNF264, ZNF268, ZNF281, ZNF287, ZNF3, ZNF304, ZNF32, ZNF326, ZNF331, ZNF345, ZNF347, ZNF35, ZNF383, ZNF394, ZNF398, ZNF415, ZNF416, ZNF417, ZNF430, ZNF436, ZNF45, ZNF460, ZNF506, ZNF510, ZNF540, ZNF546, ZNF555, ZNF566, ZNF570, ZNF594, ZNF614, ZNF616, ZNF624, ZNF638, ZNF655, ZNF671, ZNF699, ZNF7, ZNF708, ZNF718, ZNF721, ZNF749, ZNF768, ZNF780B, ZNF791, ZNF805, ZNF808, ZNF81, ZNF821, ZNF829, ZNF836, ZNF84, ZNF841, ZNF845, ZNF85, ZNF892

Column: aau4139_Table_S1.xlsx-Sheet1-Unnamed_14
Caption: Table S1
Genes (979): ABCA2, ABCC10, ABCG2, ABLIM1, ABT1, ACADM, ACAP3, ACBD5, ACBD7, ACOT13, ACOT7, ACSL3, ACTR1A, ACVRL1, ADAMTS8, ADCY1, ADGRB2, ADGRF5, ADISSP, ADNP, ADRM1, ADSL, AEBP2, AFF2, AGO1, AGO2, AHNAK, AIFM3, AIP, AKAP10, AKAP12, ALMS1, AMIGO2, ANKMY2, ANKRD24, ANKRD37, ANKRD46, ANXA7, AP1B1, AP4E1, APAF1, APC, APC2, APIP, APLP1, APLP2, APOLD1, ARCN1, ARFGEF3, ARGLU1, ARHGAP21, ARHGAP32, ARHGAP5, ARHGDIG, ARHGEF17, ARHGEF2, ARID1A, ARL4D, ARMC8, ARMCX3, ARPP19, ASCL1, ATAD1, ATF1, ATN1, ATP10A, ATP13A3, ATP1B2, ATP2B2, ATP5F1D, ATP6V0B, ATP6V1C1, ATP6V1D, ATRX, AVIL, AXIN1, B4GALT2, BANP, BBS2, BBX, BCL11A, BCL2L13, BCL7B, BECN1, BET1, BEX4, BHLHE40, BICRAL, BLCAP, BLMH, BMAL1, BMI1, BMP4, BRAP, BRAT1, BRD3, BRMS1L, BRPF1, BRPF3, BRSK1, BTAF1, BTBD3, BTBD6, BTG3, C18orf21, C19orf25, C1QBP, C1RL, C1S, C6orf47, CABIN1, CABLES1, CACNA1I, CALB2, CAMK4, CAMTA2, CAPN10, CAPRIN1, CAPRIN2, CARNS1, CASP1, CASP4, CBL, CBX5, CCDC117, CCDC14, CCDC50, CCDC6, CCDC61, CCN1, CCN2, CCNY, CD14, CD200, CDH7, CDK16, CDK17, CDK5RAP1, CDK5RAP3, CDKN1A, CDKN1B, CDKN2C, CDS2, CECR2, CELF4, CEMIP2, CEP162, CEP164, CEP170B, CEP192, CEP295, CEP76, CERT1, CFAP20, CHD4, CHD5, CHMP5, CHORDC1, CHST10, CHST11, CHST8, CHSY1, CISD2, CLCN3, CLINT1, CLN5, CLPTM1L, CLSPN, CMTM4, CMTR2, CNOT1, CNOT2, CNOT4, CNPPD1, CNTFR, COMMD7, COMMD9, COPZ1, CORO1A, COTL1, CPE, CPEB3, CPNE5, CPSF6, CPT1A, CPT2, CRACD, CRACDL, CREB3L2, CREB5, CRKL, CRTC1, CRY2, CSMD2, CSNK1A1, CSPG5, CTCF, CTH, CTTN, CUL1, CUL2, CX3CR1, CXXC5, CYB5R3, CYP20A1, DAG1, DBI, DBN1, DBP, DCAF7, DCX, DDIT4, DDX17, DDX28, DDX5, DDX50, DDX6, DESI2, DHRS7, DHX29, DHX30, DHX9, DIP2A, DLG1, DLL3, DMXL2, DNAJA2, DNAJC10, DNAJC12, DNAJC27, DNASE2, DNM3, DNMBP, DOCK10, DOP1A, DSCAM, DUSP4, DUSP5, DUSP6, DVL1, DYRK2, E4F1, EARS2, ECD, ECHS1, EDRF1, EFR3A, EGR2, EIF1AY, EIF2B1, EIF3E, EIF4A1, EIF4A2, EIF4G1, EIF4G2, EIF4H, EIF5, ELAVL4, ELK3, ELK4, ELOB, EME2, ENPEP, ENPP5, EP300, EPB41L4B, EPHA6, EPS15, ERI1, ESF1, ESRRA, ETNPPL, EWSR1, EXOC8, EZH1, FADS2, FAM107A, FAM199X, FAM217B, FAM234B, FASTKD4, FBL, FBXL19, FBXO11, FBXO30, FBXO44, FBXW7, FCHSD2, FGF12, FIGN, FILIP1, FKBP5, FLI1, FOS, FOSB, FOXJ2, FOXP2, FXR1, GABPB1, GAD1, GAD2, GADD45B, GAPDH, GCH1, GDAP1, GET3, GFAP, GFUS, GJA1, GLI3, GLRA3, GMCL1, GMNN, GMPS, GNAI1, GNAI2, GNB1, GNL3L, GOLM2, GPATCH2L, GPD2, GPR155, GPR34, GPR75, GPR83, GRIA1, GRIK5, GRK2, GSTM1, GTF2F1, GTF3C3, GTF3C4, GTPBP4, H2BC5, HACD3, HAUS6, HAUS7, HAX1, HDAC6, HEATR5A, HEATR6, HECA, HERC1, HERC3, HIF3A, HIGD2A, HIPK3, HIVEP3, HLF, HMGCR, HNRNPA1, HNRNPA2B1, HNRNPL, HOMER1, HOOK2, HPS5, HSD11B1, HSF4, HSP90AA1, HSP90AB1, HTATSF1, HUWE1, ID2, IDE, IFITM3, IFT80, IMMT, INHBA, INO80D, IPCEF1, IPO13, IQSEC2, IRAK3, ITFG1, ITGA10, ITPKC, IVNS1ABP, JMJD1C, JTB, JUP, KANK1, KANSL2, KAT6A, KAT7, KCNA2, KCNE4, KCNIP3, KCNN1, KCTD16, KCTD4, KDM4C, KDM5A, KHSRP, KIAA1217, KIF26B, KIF3C, KLF12, KLF13, KLF3, KLHL2, KLHL20, KLHL42, KMT2D, KPNA2, KPNA5, KRABD4, LAGE3, LANCL3, LARP1, LARP6, LATS2, LFNG, LMNB1, LMO2, LPGAT1, LRIG2, LRRTM2, LRTM2, MAD2L1BP, MAG, MAGI3, MAN1A1, MAP2K7, MAP3K20, MAPK10, MAPK8, MAPKAPK2, MAPRE1, MARCHF6, MAST3, MAU2, MAZ, MBD3, MBOAT7, MCM4, MDC1, MECP2, MED13, MED13L, MEIS3, MET, METRN, MFN2, MFSD11, MGAT4A, MGLL, MID1, MID2, MIEF1, MOB1A, MOB3C, MPDZ, MPV17, MRFAP1, MRPS24, MRPS30, MRPS34, MTA2, MTMR4, MTPN, MTSS2, MXD4, MYCN, MYLK, MYNN, MYO5C, MZF1, N4BP2, NAA25, NACAD, NACC1, NAPB, NBEA, NCOA1, NCOA2, NDNF, NDUFA5, NDUFB7, NECAB1, NECAB3, NEK9, NELL1, NFAT5, NFATC3, NFE2L1, NFIA, NFIB, NFIC, NHLRC2, NID2, NKAP, NLGN2, NMT2, NOC2L, NOL11, NOL4, NOL8, NOLC1, NOTCH2, NPTX2, NR1D1, NR2E1, NR4A2, NR4A3, NRARP, NSD2, NSFL1C, NSL1, NT5C2, NTAN1, NUCLEOLIN, NUDCD2, NUFIP1, NUFIP2, NUMB, NUP155, OAS3, OLFM1, OSBPL6, OSTM1, OTULIN, P3H4, PABPN1, PAN2, PAPSS1, PARP6, PATZ1, PAWR, PBRM1, PCCA, PCDH11X, PCDH8, PCGF5, PCSK1N, PCSK5, PDCL3, PDE1C, PDGFB, PDGFRA, PDP2, PDS5B, PDZRN3, PER2, PFDN4, PFKL, PFN2, PGK1, PHACTR2, PHF14, PHF3, PHIP, PI4KB, PID1, PIK3C3, PIR, PKN1, PLCH2, PLEKHA7, PLPBP, PLPP3, PLPP6, PLPPR5, PLS3, POGK, POLD2, POLDIP3, POP4, POP7, PPEF1, PPIH, PPM1H, PPP1R13B, PPP1R7, PPP1R8, PPP1R9A, PPP2CB, PPP3CB, PPP4R3A, PRDM4, PREPL, PRKAG2, PRKCB, PRKCSH, PRKCZ, PRNP, PROCR, PROX1, PRPF19, PRPF40B, PRPF6, PRR12, PRR7, PRXL2A, PSD2, PSEN1, PSIP1, PSMA6, PSMB2, PSMC6, PSMD1, PSMD3, PSMD5, PSME4, PSMG3, PTGES3, PTGFRN, PTMA, PTPMT1, PTPN4, PTPN5, PTPRZ1, PURG, PWP1, PYGB, PYROXD1, QKI, RAB11FIP1, RAB11FIP2, RAB23, RAB3A, RAB5B, RAB5C, RAF1, RAI1, RALGAPB, RALGPS2, RANGAP1, RAPGEF2, RAPGEF3, RAPGEFL1, RBAK, RBBP6, RBBP8, RBM22, RBM23, RBM27, RBM3, RBSN, RC3H1, RC3H2, REST, RFNG, RFX4, RGS4, RGS5, RHBDL3, RHPN2, RIDA, RIMKLB, RIN2, RMND5A, RNF128, RNF19B, RNF207, RNF40, RNGTT, RPH3A, RPL35, RPL7L1, RPLP0, RPN2, RPUSD2, RSRP1, RTKN, RTL8C, RTRAF, RUNDC3A, RUNX1, RUNX1T1, SAE1, SAFB2, SALL1, SAMTOR, SARAF, SART3, SAT1, SBF1, SCAF1, SCAF11, SCAF4, SCN1B, SCPEP1, SCRN1, SDC3, SDC4, SEC24A, SEH1L, SEMA3D, SEMA6D, SENP5, SENP6, SEPTIN3, SERBP1, SERPINE2, SET, SETBP1, SETD2, SETDB1, SF3B2, SFPQ, SGPP1, SGSM2, SGSM3, SH2B1, SHANK3, SHFL, SIK3, SIN3B, SIX4, SLC11A2, SLC12A7, SLC16A9, SLC19A3, SLC25A15, SLC2A5, SLC30A4, SLC38A2, SLC39A14, SLC39A3, SLC39A6, SLC39A7, SLC41A2, SLC44A1, SLC45A3, SLC61A1, SLC7A11, SLC9A2, SLIRP, SLITRK3, SMAD4, SMAD9, SMAP1, SMAP2, SMARCD2, SMC6, SMNDC1, SMUG1, SNAP29, SNCB, SNRNP70, SNRPA1, SNX3, SORBS1, SORBS3, SOS1, SOX2, SOX5, SOX6, SOX9, SP4, SPECC1L, SPG11, SPHK2, SPIN1, SPOP, SPTLC2, SREK1IP1, SRI, SRSF1, SRSF5, SRSF7, SSH1, ST3GAL5, STAG1, STARD7, STK24, STK25, STOML2, STT3A, STUM, STX10, STX1B, STX5, STXBP5L, SUB1, SUFU, SUPT5H, SUPT6H, SYNGR1, SYNJ2, SYT2, TADA2B, TAF12, TANGO6, TAOK3, TARS1, TAX1BP1, TBC1D17, TBC1D30, TBCK, TCF25, TCTN3, TEAD1, TENT2, TFAM, TGFB2, THBS1, THNSL1, TIMCC, TIMM10B, TIMM44, TIMMDC1, TJP1, TLE4, TLE5, TLL2, TM4SF1, TMEM109, TMEM14A, TMEM165, TNFSF10, TNIK, TNKS, TNPO1, TNRC6A, TNRC6B, TOMM22, TOX3, TPP1, TPP2, TRAF5, TRAK2, TRIM23, TRIM24, TRIM25, TRIM27, TRIM32, TRIP12, TRMT10C, TRMT6, TRMT61A, TRMU, TSC22D1, TSC22D4, TSHZ3, TSPAN13, TSPAN14, TSPAN5, TTC1, TTF2, TTI1, TUB, TUBB, TXNDC15, TYRP1, UBAP2L, UBC, UBE2D1, UBE2D2, UBE2H, UBE2I, UBE2S, UBFD1, UBL5, UBN1, UBXN7, UEVLD, UFM1, UGGT1, URGCP, UROD, USB1, USF1, USP13, USP30, USP37, USP4, USP46, USP49, USP9X, USPL1, UTP3, VASH1, VAX1, VDAC3, VPS26A, VPS29, VPS36, WAC, WAPL, WASF1, WASHC3, WASL, WDFY1, WDR13, WDR49, WDR77, WSCD2, XAB2, XPO6, XYLT1, YAP1, YME1L1, YY1, ZBTB16, ZBTB5, ZC3H11D, ZC3H4, ZC3H7B, ZC3HAV1, ZCCHC10, ZCCHC2, ZFHX4, ZFP3, ZFP30, ZFP36, ZFP36L2, ZFP62, ZFP69B, ZFYVE21, ZFYVE9, ZKSCAN4, ZMIZ1, ZMIZ2, ZMYM4, ZMYM5, ZNF10, ZNF121, ZNF135, ZNF136, ZNF138, ZNF141, ZNF17, ZNF184, ZNF189, ZNF211, ZNF227, ZNF234, ZNF248, ZNF254, ZNF264, ZNF275, ZNF287, ZNF302, ZNF354A, ZNF398, ZNF416, ZNF418, ZNF43, ZNF432, ZNF436, ZNF440, ZNF451, ZNF473, ZNF48, ZNF484, ZNF519, ZNF527, ZNF544, ZNF546, ZNF562, ZNF565, ZNF568, ZNF570, ZNF584, ZNF596, ZNF606, ZNF607, ZNF614, ZNF615, ZNF662, ZNF675, ZNF700, ZNF706, ZNF724, ZNF749, ZNF776, ZNF778, ZNF791, ZNF808, ZNF836, ZNF84, ZNF85, ZNF850, ZNF93, ZNHIT1, ZSCAN12, ZSWIM3, ZZEF1

Column: aau4139_Table_S1.xlsx-Sheet1-Unnamed_16
Caption: Table S1
Genes (926): AAGAB, ABCA2, ABCA3, ABCD4, ABL2, ACAP3, ACBD5, ACIN1, ACO2, ACSL3, ADD1, ADGRB1, ADISSP, AEBP2, AGO3, AGTPBP1, AHDC1, AHNAK, AHSA1, ALKBH5, AMER3, AMIGO2, AMPH, ANAPC1, ANGEL2, ANGPTL1, ANGPTL4, ANK3, ANKRD24, ANKRD34C, ANTKMT, ANXA7, AP2A2, AP3S1, APC, APH1B, APLNR, AQP4, ARC, ARFGEF3, ARHGAP29, ARHGEF26, ARHGEF3, ARID1A, ARL6, ARL8B, ARMCX3, ARSJ, ASH1L, ATG16L1, ATP1B2, ATP2A2, ATP2B2, ATP5MC2, ATP5MF, ATP6V1B2, ATP8A2, ATP8B1, ATRN, ATRX, ATXN10, AVIL, B4GALT2, BACH1, BAZ2B, BHLHE41, BICDL1, BICRAL, BIRC2, BLOC1S4, BMAL1, BMPR1A, BPNT2, BRAF, BRINP1, BRPF3, BRSK2, BSDC1, C11orf58, C11orf71, C19orf25, C1QBP, C1R, C1orf21, C2CD4C, C2CD5, C5orf22, CACTIN, CACYBP, CADM2, CADM4, CAMKK2, CAP2, CAPRIN2, CBLL1, CBX3, CBX7, CCDC174, CCDC184, CCDC28B, CCDC34, CCDC47, CCDC50, CCDC6, CCDC88A, CCKBR, CCND1, CCND3, CCNH, CD302, CDC50A, CDC6, CDK2AP1, CDKL1, CDKN1B, CENPB, CENPE, CEP250, CEP83, CH25H, CHAMP1, CHD5, CHD8, CHORDC1, CHRM3, CHRNA4, CHRNA7, CILK1, CISD2, CLCN3, CLIP2, CLIP4, CLN5, CLSTN2, CLTA, CMAS, CMPK1, CNBP, CNDP2, CNN3, CNOT2, CNPPD1, COIL, COL9A3, CORO2B, COX7A2L, CPNE5, CPSF6, CRB2, CRTC1, CRY2, CSF1R, CSPP1, CSRNP1, CSTF1, CSTF2, CTNNB1, CTU1, CXCL12, CXCL14, CXCL8, CYTH1, DAB1, DCAF10, DCAF8, DCUN1D4, DCX, DDI2, DDX19A, DDX5, DDX6, DDX60, DENND1A, DFFA, DGKI, DHCR7, DHX32, DHX34, DHX40, DICER1, DIS3, DMTN, DNAJB6, DNAJB9, DNAJC18, DNAJC28, DNAJC3, DNASE2, DNPH1, DOP1A, DPF2, DPH2, DPYSL2, DVL1, DYNC1LI2, EBF1, EBP, EDEM1, EDEM3, EDF1, EEA1, EEF1D, EFNB2, EFTUD2, EGR1, EGR4, EIF1AD, EIF2B4, EIF3A, EIF3D, EIF3J, EIF4B, EIF4G2, ELAPOR1, ELF2, ELP4, EMC4, EMILIN1, ENPEP, ENTPD1, ENTREP2, EP300, EPB41L3, EPC1, EPC2, EPM2AIP1, EPS15L1, ERC1, ESF1, ETF1, ETNK1, ETNPPL, FAF2, FAM117A, FAM135A, FAM169A, FAM20B, FAM53C, FBL, FBXL17, FBXO30, FBXO31, FBXO7, FBXO9, FBXW4, FBXW5, FBXW7, FCHSD2, FEM1C, FEZ1, FGF14, FGF2, FHL5, FKBP10, FKBP14, FKBP3, FKTN, FNDC5, FOS, FOSB, FOXP1, FOXP2, FRAS1, FRMD4B, FSD1, GABPA, GABPB1, GABRG2, GANAB, GAPDH, GAS2L3, GATD3, GCA, GCN1, GGA2, GINS1, GLE1, GLG1, GLRB, GMEB2, GMPS, GNAI2, GNAZ, GNB1, GNB4, GNL3, GNPTAB, GOLGA3, GON4L, GOT1, GOT2, GPR12, GPR37L1, GPR88, GPRASP2, GPRASP3, GRIA3, GRIK1, GRIK3, GRK4, GRM4, GSE1, GSK3B, GSN, GSTM1, GTF3C4, GTPBP4, GUCD1, H1-1, H1-2, H2AZ1, H2BC4, H2BC5, H3-3B, H3C4, H4C3, HAPSTR1, HCN2, HDAC4, HDGF, HECTD1, HEPH, HERC2, HERPUD2, HIF3A, HIP1R, HIVEP1, HLF, HMGCR, HNRNPA1, HNRNPUL1, HNRNPUL2, HP1BP3, HPCAL1, HSPA13, HSPA9, HSPH1, HTRA1, HUWE1, ID1, IDH2, IER3, IFT140, IFT20, IFT57, IGBP1, INO80D, INTS3, INTS6, IREB2, IRF2BP2, ISCA1, ITFG1, ITGB4, ITPK1, ITPKB, ITSN2, JMJD1C, JUN, KANSL3, KAT6A, KAT6B, KCNA1, KCNJ2, KCNN1, KCTD16, KCTD17, KDM5B, KDR, KHDC4, KIAA0586, KIAA1549L, KIAA1958, KIF3B, KIFAP3, KLF12, KLF13, KLHDC2, KLHL15, KLHL18, KLHL2, KLHL20, KLHL24, KLHL5, KMT2A, KMT5B, KSR2, LANCL1, LANCL3, LARP4B, LCOR, LDB2, LONRF2, LRRC1, LRRC41, LRRC4C, LRRC58, LRRC8A, LRRTM2, LSM8, LYRM2, MACROH2A1, MAEA, MAFF, MANSC1, MAP1S, MAP3K1, MAP3K12, MAP3K4, MAPK1, MAPK3, MARF1, MBOAT7, MCL1, MDN1, MEA1, MED23, MEF2C, MEF2D, MEGF9, MFF, MFSD11, MFSD6, MGAT3, MIB1, MICU3, MIER3, MKRN1, MLH3, MOB1A, MOGS, MPC1, MPP2, MPRIP, MROH1, MRPL13, MRPL9, MRPS30, MRPS34, MSI1, MTIF3, MTMR12, MTPN, MTSS1, MXI1, MYDGF, NAA30, NACC1, NAF1, NAP1L4, NBEA, NBN, NCBP1, NCOA1, NCOA5, NCS1, NDUFA10, NDUFB9, NDUFS7, NECAP1, NECTIN1, NEIL1, NES, NFAT5, NFIB, NFKBIA, NFKBIZ, NHSL1, NIBAN2, NIM1K, NKD1, NLK, NOL4, NOTCH1, NOVA1, NPAS1, NR2F1, NR3C1, NR4A1, NR4A2, NR4A3, NRG1, NRGN, NRP2, NSD1, NSD2, NSD3, NUBP2, NUCLEOLIN, NUDC, NUFIP2, NUP188, OAZ1, OCIAD1, OGDHL, OGN, OLIG1, OPHN1, OPTN, PABPN1, PACSIN1, PAIP2B, PAN3, PANK3, PAPLN, PAPOLG, PARD3, PATL1, PCDH11X, PCDH15, PCDH17, PCGF5, PCGF6, PCIF1, PCSK1N, PCYT1A, PCYT1B, PDE12, PDE4D, PDGFRB, PDS5B, PHACTR2, PHAF1, PHF12, PHF21A, PHF3, PHF5A, PHF8, PHLDB2, PHYH, PI4KB, PICALM, PIK3IP1, PIP5K1B, PITHD1, PITPNM1, PKIB, PKNOX1, PLCB4, PLCG1, PLCL1, PLCL2, PLEKHG1, PLEKHM2, PLK3, PLPPR2, PLXNA4, PLXNB1, PMPCB, PNMA8B, PNRC1, POFUT1, POGK, POLA1, POLDIP3, POLK, POLR1B, POLR2C, POLR2G, POR, POU2F1, PPEF1, PPME1, PPP1R12B, PPP1R26, PPP1R37, PPP4R3A, PRDM4, PRKCA, PRKCSH, PRKD1, PRMT7, PRPF40B, PRPS2, PRR14L, PRSS23, PSEN1, PSMA2, PSMA3, PSMC2, PSMD11, PSPC1, PTBP3, PTMA, PTP4A1, QTRT2, R3HCC1, RAB14, RAB8B, RAC1, RAI1, RALGPS1, RAN, RANBP6, RANGAP1, RAP1A, RAPGEFL1, RASA1, RASD1, RASD2, RASIP1, RBAK, RBBP7, RBFOX1, RBFOX2, RBM24, RBM27, RBM3, RBMS1, RCOR3, REEP2, REEP6, RESF1, RETREG3, RFX7, RGS19, RGS2, RGS22, RHBDF2, RHOBTB3, RHOC, RHOT1, RIMS4, RNF11, RNF13, RNF146, RNF150, RNF38, RNF8, RO60, ROM1, RORA, RPH3A, RPL13A, RPL3, RPL7A, RPL7L1, RPLP1, RPN2, RPS21, RPS24, RPS6KA1, RRAGC, RUNDC3B, RUNX1, RWDD1, RWDD4, S100PBP, SAFB2, SAR1B, SASH1, SAT1, SATB1, SATB2, SBF1, SCAF1, SCAMP5, SCFD1, SCN3A, SCN9A, SEC23IP, SEC24C, SEC31A, SEMA6A, SEMA6B, SEPHS1, SEPTIN2, SEPTIN7, SERINC1, SESN1, SETD2, SETD6, SETD7, SF3B1, SF3B2, SF3B3, SFPQ, SGPP1, SHF, SHROOM2, SIK1, SIRT1, SKIL, SKP1, SKP2, SLC12A4, SLC16A7, SLC16A9, SLC19A2, SLC1A2, SLC20A1, SLC25A25, SLC25A51, SLC26A4, SLC30A5, SLC38A1, SLC41A2, SLC6A1, SLC7A1, SLC8A2, SLIT2, SLU7, SMAD5, SMARCA4, SMARCC2, SMARCD3, SNX13, SON, SOX4, SP1, SP3, SP4, SPARCL1, SPG11, SPTBN4, SPTLC2, SREK1, SRP14, SRPK2, SRRM1, SRRM4, SRRT, SRSF3, SRSF4, SRSF6, SS18, ST8SIA5, STAM, STAT1, STAU1, STK24, STRADB, STX10, SUB1, SUCLG1, SULT4A1, SUSD6, SV2C, SVOP, SYNCRIP, SYNJ1, SYT14, SYT2, SYT4, SYTL2, TAF10, TAF12, TAF6, TALDO1, TAOK1, TASOR2, TBC1D20, TBC1D24, TBCC, TBR1, TBX3, TCF20, TCF25, TDRD3, TEAD1, TENT4A, TFIP11, TGM2, THAP11, THAP2, THBS1, THOC2, TIA1, TIMM9, TJP1, TLE5, TLR4, TMEM100, TMEM106B, TMEM109, TMEM132B, TMEM255A, TMEM54, TMEM70, TMEM97, TMF1, TNFSF10, TNIK, TNKS2, TNPO2, TNPO3, TOLLIP, TOMM40, TOR1AIP1, TOX3, TPI1, TPM3, TPPP, TRAK2, TRIM2, TRIM28, TRIM67, TRIP10, TRIR, TRMO, TRMT1, TRMT11, TRPC4AP, TSHZ3, TTC1, TTC21B, TTL, TTPAL, TUSC2, TWIST1, TXLNG, U2SURP, UBA2, UBAP1, UBE2B, UBE2D2, UBE2W, UBE3A, UBE4A, UBN1, UBXN7, URI1, USF2, USF3, USP10, USP31, USP34, USP38, USPL1, UTP20, VAC14, VAPA, VAPB, VCPIP1, VEZF1, VPS13A, VPS35, VPS35L, VPS51, VPS53, WASF1, WASF2, WDCP, WDR55, WDR77, WSB1, XPO7, XRCC5, YIPF4, ZBED8, ZBTB24, ZBTB33, ZBTB5, ZC3H12B, ZC3H7B, ZC3HAV1, ZDHHC15, ZFC3H1, ZFP2, ZFP30, ZKSCAN2, ZKSCAN5, ZMIZ1, ZMYM2, ZNF107, ZNF138, ZNF141, ZNF146, ZNF160, ZNF211, ZNF215, ZNF226, ZNF227, ZNF234, ZNF236, ZNF250, ZNF26, ZNF260, ZNF268, ZNF281, ZNF292, ZNF33A, ZNF383, ZNF391, ZNF398, ZNF426, ZNF43, ZNF430, ZNF436, ZNF441, ZNF45, ZNF451, ZNF480, ZNF483, ZNF484, ZNF490, ZNF507, ZNF530, ZNF544, ZNF546, ZNF547, ZNF549, ZNF555, ZNF57, ZNF585A, ZNF608, ZNF609, ZNF613, ZNF614, ZNF624, ZNF675, ZNF699, ZNF700, ZNF704, ZNF721, ZNF724, ZNF766, ZNF780A, ZNF780B, ZNF791, ZNF845, ZNF850, ZNF883, ZNF91, ZNRF2, ZSCAN30

Column: aau4139_Table_S1.xlsx-Sheet1-Unnamed_18
Caption: Table S1
Genes (888): ABHD8, ABI2, ABT1, ACBD5, ACBD7, ACTR8, ADAMTS2, ADAMTS8, ADAR, ADGRB2, ADNP, ADNP2, AFF2, AFF3, AGO2, AHCTF1, AK6, AKIRIN2, ALDH1A3, ALDH4A1, ALDH6A1, ALKBH7, AMD1, AMOTL2, ANAPC1, ANKEF1, ANKRD13C, ANKRD52, AOPEP, AP1AR, AP1B1, APH1A, APOLD1, ARCN1, ARHGEF18, ARID2, ARIH2, ARL4D, ARL6, ARMC1, ARRDC2, ARRDC3, ASH1L, ASH2L, ATF4, ATP11C, ATP13A3, ATP13A4, ATP1B2, ATP5F1C, ATP5PO, ATP6V0B, ATP6V1D, ATP6V1G1, ATPAF1, ATXN1, B3GNT2, B4GALT6, BABAM1, BCL11A, BCL2, BDH2, BECN1, BEX1, BICRAL, BIRC2, BIRC6, BMAL1, BRD1, BRIP1, BRIX1, BRPF1, BRPF3, BRSK1, BSDC1, BSN, BTAF1, BTG1, BUB3, C19orf47, C2orf42, CAB39, CABLES1, CACNG7, CADM1, CADM3, CADPS, CAMSAP1, CAMSAP2, CAPN2, CAPNS1, CAPRIN2, CASK, CAVIN1, CBLN1, CBLN2, CBX5, CBX6, CCDC117, CCDC6, CCM2, CCND1, CCNI, CCNT1, CCT3, CCT7, CD109, CD63, CDC37, CDH12, CDK16, CDK2AP1, CDKN2AIP, CDKN2C, CEBPZ, CECR2, CEP120, CEP126, CEP295, CEP70, CEP85L, CERT1, CFAP58, CFL1, CH25H, CHAC2, CHD3, CHD4, CHD5, CHGA, CHMP6, CIART, CILK1, CKAP4, CLDN12, CLEC14A, CLEC3B, CLIP1, CNKSR2, CNN3, COBL, COBLL1, COG3, COL1A2, COL7A1, COPRS, COPS5, CORO1A, COX6A1, CPNE2, CPNE5, CPNE8, CPSF6, CRB1, CREB3, CREB5, CREM, CRNKL1, CRTC1, CRYM, CSE1L, CSNK1A1, CSNK2A1, CSNK2A2, CSRNP3, CTCF, CTR9, CTTN, CUL2, CUTA, CYREN, DAB1, DACT3, DAGLA, DAP, DBI, DCAF10, DCAF11, DCTN4, DCUN1D4, DDHD1, DDX17, DDX18, DDX25, DDX5, DEAF1, DENND1B, DENND4C, DESI2, DGKB, DHX40, DHX57, DHX8, DHX9, DIO2, DIS3, DLG1, DNAH1, DNAI4, DNAJB1, DNAJB11, DNAJB2, DNAJC12, DNAJC8, DNAL1, DNMT1, DOCK5, DOCK7, DPP10, DRAP1, DROSHA, DSTYK, DTX4, DUSP16, DUSP2, DUSP4, DUSP5, DUSP7, DVL1, DYNLRB1, DYRK2, ECD, ECI1, EDEM3, EDF1, EEF1D, EFHD1, EFNA3, EFNA5, EFNB2, EGR3, EIF2S2, EIF3F, EIF3G, EIF3K, EIF3L, EIF4EBP2, ELAPOR1, ELAVL3, ELK1, ENDOU, ENSA, EPHX4, EPRS1, ERBB2, ERI2, ERRFI1, ESD, ETNK1, EWSR1, EXT2, EZH1, F11R, FAM117B, FBN1, FBXL17, FBXO28, FBXO33, FEM1B, FEM1C, FGF14, FGF2, FGFR1OP2, FKBP5, FLAD1, FOS, FOSL2, FOXO3, FOXRED2, FSD1L, FSTL5, FXYD6, G0S2, G3BP1, GABARAPL1, GABPB1, GABRA4, GABRB2, GABRG2, GALNT18, GAREM1, GARS1, GCC2, GEM, GID4, GLCCI1, GLRB, GMEB2, GNA13, GNAI1, GNE, GNL2, GNPNAT1, GNS, GOLM1, GON4L, GPATCH2L, GPN2, GPR63, GRIA1, GTF2H3, GUCD1, GXYLT1, GYPC, GYS1, H2AC11, H2AC20, H2AZ1, H3-3B, HAPLN2, HARS1, HCN1, HDAC5, HEATR1, HECA, HECTD1, HIPK3, HMG20A, HMGA1, HMGB2, HNRNPA2B1, HNRNPC, HNRNPH2, HR, HRK, HS2ST1, HS3ST4, HSPA9, HSPE1, HTR3B, ICMT, IDH3B, IER2, IFI44L, IFT57, IGSF21, IGSF3, IKZF1, IL17RC, ILF2, ILKAP, IMPDH2, IMPG1, INO80D, INTS3, IRF2BPL, ITFG1, ITGA1, JAG2, JAK2, JMY, JUND, KANK1, KANK3, KANSL3, KARS1, KAT8, KATNBL1, KBTBD8, KCMF1, KCNK1, KCNN1, KCNT2, KCTD20, KCTD7, KCTD9, KIAA1755, KIDINS220, KIF1C, KIF21A, KIF26B, KLF16, KLF2, KLF7, KLF9, KLHL2, KLHL36, KMT2A, KMT5B, LANCL1, LAPTM4B, LEF1, LFNG, LIFR, LIN7A, LMNB1, LMO4, LRATD1, LRCH2, LRFN3, LRIF1, LRRC41, LRRN2, LSM11, LSM4, LURAP1, LYPLA1, LYSMD2, LZTS2, MAF, MAFF, MAG, MAGED2, MAN1A1, MANBAL, MANSC1, MAPK3, MAPK8IP3, MAPRE2, MARCHF7, MARCHF9, MAZ, MED13L, MED9, MEIS3, METTL14, METTL2B, MICAL1, MID1, MIGA2, MINDY3, MLEC, MLKL, MMD2, MOB1B, MORF4L2, MPDU1, MRPL15, MRPL16, MRPL39, MRPL50, MRPL55, MRPS33, MT3, MTFR1L, MTMR3, MTR, MYL12A, MYT1L, NAA15, NAA50, NAPG, NBAS, NBN, NCAN, NDRG3, NDUFB9, NECAB1, NECAB3, NFAT5, NFATC4, NFE2L2, NFIA, NFIC, NFIL3, NGDN, NHSL1, NOL9, NOTCH2, NPDC1, NR3C1, NR4A1, NR4A3, NRBP1, NRN1, NSD2, NUCB1, NUCLEOLIN, NUFIP2, NUP153, NUP62, NXPH1, PA2G4, PAICS, PAK4, PALS2, PAM, PANK2, PAPSS1, PATL1, PCDH11X, PCSK1N, PCYT1B, PDHA1, PDZD2, PEF1, PEX2, PGAM5, PGD, PHAF1, PHF24, PHF3, PHIP, PIEZO1, PIK3IP1, PIK3R2, PITPNM1, PLCB1, PLCB4, PLCG2, PLEKHG5, PLPBP, PLPPR2, PLXNB3, PMP22, PMPCB, PNISR, PNN, POLR2C, POLR3G, POP1, POR, POU6F2, PPARG, PPARGC1A, PPAT, PPEF1, PPFIA1, PPM1H, PPP1R1A, PPP2CB, PPP2R2B, PPP2R5E, PQBP1, PRDM16, PRDX4, PREB, PREP, PRKACB, PRMT8, PROX1, PRPF19, PRPF3, PRPF6, PRRC2A, PSMA1, PSMB2, PSMC1, PSMD11, PSMD14, PSPC1, PTGDS, PTK2, PTP4A1, PTPN12, PTPRF, PTPRO, PTPRZ1, PUM1, PURB, PUS3, PXK, QKI, R3HCC1L, RAB11FIP2, RAB15, RAB5IF, RADX, RAI1, RALGDS, RAP1A, RAPGEF2, RAPGEF6, RASD1, RASGRF2, RBAK, RBBP5, RBFOX2, RBM25, RBM27, RBM39, RBM48, RBPJ, RCBTB1, RESF1, RETREG2, RETREG3, RGL1, RGP1, RGS20, RGS22, RHBDL3, RHOC, RIC8B, RIMKLB, RIPOR2, RLIG1, RNF11, RNF130, RNF144A, RNF144B, RNF150, RNF168, RNF185, RNF25, RNPC3, RO60, RPL26, RPL7L1, RPRD2, RRAGA, RRBP1, RSRC2, RTN3, RTRAF, RUBCN, RUNDC3B, RXRA, RYK, SAR1B, SATB2, SCG2, SCP2, SDC4, SDE2, SEC31A, SEL1L, SEMA6D, SENP5, SEPSECS, SEPTIN4, SEPTIN8, SET, SETBP1, SF3A1, SF3B2, SFXN3, SGIP1, SGK1, SH3BP2, SH3GL2, SHPRH, SHROOM2, SHTN1, SIK1, SIRT1, SIX4, SKA2, SKP1, SLC11A2, SLC20A1, SLC23A2, SLC25A4, SLC2A11, SLC2A13, SLC30A4, SLC38A2, SLC39A7, SLC3A2, SLC41A2, SLCO4A1, SLF2, SLTM, SMAD5, SMG7, SMUG1, SMURF2, SNAP25, SNRNP200, SNRNP70, SNW1, SNX10, SOBP, SORT1, SOX2, SOX21, SOX9, SP3, SPATA6L, SPEG, SPG11, SRGAP3, SRPX, SRSF11, SRSF4, ST13, STAG1, STAG2, STARD3, STARD9, STK25, STOML1, STX10, STXBP5L, SUB1, SUMO1, SUOX, SYN2, TAF5L, TAF7, TAL1, TAPT1, TARS1, TBC1D12, TBC1D13, TBC1D19, TBCB, TBCC, TBCK, TBR1, TBX2, TCAF1, TCEAL3, TCEAL9, TCF12, TCF20, TCF4, TCP1, TECR, TENT5A, TFG, TGFB2, THADA, TIA1, TIGAR, TIMM10B, TLE5, TLR2, TLR4, TM6SF1, TMEM101, TMEM127, TMEM165, TMEM170A, TMEM196, TMEM245, TMEM38A, TMOD2, TMTC1, TNIP1, TNPO1, TNRC6B, TOB1, TOMM40, TOR1AIP1, TPD52L1, TPGS1, TRA2B, TRAF3, TRAPPC13, TRIM32, TRIP11, TRMT1, TRMT61A, TRPC1, TRPC6, TRUB1, TSC22D2, TSC22D3, TSLIG2, TSLIG3A, TSNAX, TSPAN13, TSPAN7, TSPYL4, TUBGCP3, TUG1, TWSG1, TXN2, TYW5, U2SURP, UACA, UBAC1, UBE2B, UBE2I, UBE2M, UBE2W, UBFD1, UBN1, UBR4, UNC13C, URB2, URI1, UROD, USF2, USP10, USP14, USP20, USP33, USP34, USP4, USP46, USP5, UST, UTP14A, UTP3, VAMP4, VDAC2, VPS26B, VPS35L, VPS4B, WDR1, WDR47, WDR82, WLS, WTAP, XRCC6, YAP1, YKT6, YTHDF1, ZBED6, ZBTB16, ZBTB17, ZBTB18, ZBTB38, ZC3H12C, ZCCHC14, ZCCHC17, ZDHHC17, ZFC3H1, ZFP37, ZFTRAF1, ZFYVE21, ZHX1, ZIK1, ZMAT2, ZMIZ1, ZMYM2, ZMYND8, ZNF106, ZNF107, ZNF141, ZNF16, ZNF184, ZNF189, ZNF197, ZNF217, ZNF227, ZNF234, ZNF24, ZNF254, ZNF268, ZNF273, ZNF287, ZNF292, ZNF304, ZNF329, ZNF331, ZNF33A, ZNF35, ZNF354A, ZNF397, ZNF420, ZNF426, ZNF43, ZNF430, ZNF436, ZNF439, ZNF443, ZNF460, ZNF461, ZNF483, ZNF490, ZNF527, ZNF540, ZNF557, ZNF558, ZNF562, ZNF565, ZNF566, ZNF614, ZNF622, ZNF644, ZNF654, ZNF665, ZNF667, ZNF671, ZNF678, ZNF704, ZNF721, ZNF766, ZNF770, ZNF780A, ZNF780B, ZNF791, ZNF799, ZNF827, ZNF836, ZNF84, ZNF841, ZNF845, ZNF853, ZNF91, ZNFX1, ZPR1, ZRANB2, ZSCAN20, ZSCAN29
